Gene lists read by software from the paper's tables and supplementary files (Rummagene). Names were converted to human gene symbols, whatever the organism studied; row order is not kept.

Genes (16): ATP6V0D2, PIK3R2, PLA2G7, SPRR3, SPP1, ABCC3, CLEC5A, IGSF6, UCHL1, GPAT3, SPRR1A, SPRR1B, NQO1, TUBB2B, PRKCB, IGK
Column: DataSheet_1.docx-1-Gene_Symbol; DataSheet_1.docx-2-Gene_Symbol
Caption: Kit (12727, Cell Signaling Technology (CST), USA). The list of antibodies is shown in **Supplementary Table 1**  Click here for additional data file

Paper: PMC10597776
